Gene lists read by software from the paper's tables and supplementary files (Rummagene). Names were converted to human gene symbols, whatever the organism studied; row order is not kept.

Genes (32): RAMP2, RAD51, POU2F2, TMCC1, USP2, CTNS, TXNRD1, RUSC1, TMPO, LMNTD2, SLC2A1, SGSM2, BAIAP2, XXYLT1, TPT1, DICER1, HOXA11, MOCOS, HIF1A, SERTAD4, NUDT7, TNS1, ITGA6, PXDC1, PSMG3, HOXD1, ADORA2A, IFT22, GLRX5, NR2F1, PCBP1, ADAMTS9
Column: srep24141-s2.xls-Supplementary_Table_S4-Unnamed_10; srep24141-s2.xls-Supplementary_Table_S4-Unnamed_14
Caption: Supplementary Tables S3_S4_S6

Paper: PMC4827084
